Source: Rummagene, which extracts columns of genes from supplementary tables. Genes are given as human symbols even where the study used another organism, and not in the table's order.

Genes (11): GAPDH CD86 CD80 CCL2 CD14 CXCL8 MRC1 CD163 ABCA1 CCL4 CCL3
Column: kjpp-25-2-111.nxml--Gene
Caption: the LightCycler 96 software (Version 1.1.0.1320; Roche). The primers used were as follows in **Table 1**  List of primers used in this studyLXRαABCA1CCL2CCL3CCL4CXCL8TNF-αCD14CD80CD86CD163CD206GAPDH

Paper: PMC7893494
